Gene lists read by software from the paper's tables and supplementary files (Rummagene). Names were converted to human gene symbols, whatever the organism studied; row order is not kept.

Genes (8): CLDN1 GAPDH IL10 IL2 IL4 JAM2 MUC2 OCLN
Column: main.nxml-Table_3-Primers1

Paper: PMC12241991
